Paper: PMC10803622
Gene lists read by software from the paper's tables and supplementary files (Rummagene). Names were converted to human gene symbols, whatever the organism studied; row order is not kept.

Column: Image_1.pdf-0-Unnamed_6
Genes (5): CTLA4, HAVCR2, LAG3, PDCD1, TIGIT

Column: Image_1.pdf-1-CCR7
Genes (15): CCL3, CCL4, CCL5, CRTAM, CST7, FAS, GNLY, GZMB, GZMM, IFNG, IL7R, SELL, TNF, XCL1, XCL2
